Paper: PMC8363048
Source: Rummagene, which extracts columns of genes from supplementary tables. Genes are given as human symbols even where the study used another organism, and not in the table's order.

Column: v1.xml-Table_1-Protein_Symbol
Genes (7): AFF1, STAM, PGK2, HOXA4, FGA, MAP1B, TMEM131L
